Source: Rummagene, which extracts columns of genes from supplementary tables. Genes are given as human symbols even where the study used another organism, and not in the table's order.

Genes (49): TLR3 TNFSF13B CD44 SH3RF3 ARL10 DOCK2 PLXDC1 KCTD15 PHLDA3 PRG2 ITGAX MCHR1 CLEC4A IL4R CARD8 TNFRSF14 JAK3 NAV1 OAS3 RNF125 S100A8 CD7 UNC5B SERPING1 CDKN1A CD53 P2RX5 ASB2 TRIM9 GPRIN1 EPSTI1 CD3G TCHH RAB27B IL18R1 GPR3 NRG3 BTBD16 NFATC2 DONSON TRIM22 IFI27 SFRP4 PIK3R3 TAL2 BCL11A BST2 FBN1 PITPNC1
Column: CAS-111-1392-s014.docx-0-Gene_Symbol
Caption: we identified 50 genes that were downregulated (log2 <−1.0) after transfection with si‐DONSON (Table **S6**)  Click here for additional data file

Paper: PMC7156888
